Gene lists read by software from the paper's tables and supplementary files (Rummagene). Names were converted to human gene symbols, whatever the organism studied; row order is not kept.

Genes (17): ALB, APOA2, APOH, CCL20, CSF2, CXCL8, FABP1, FGA, IL1A, IL1B, MUC13, MUC5AC, MUC5B, MUC6, ORM1, ORM2, TTR
Column: sj-docx-4-tct-10.1177_15330338221106530.docx-0-Unnamed_0
Caption: sj-docx-4-tct-10.1177_15330338221106530 - Supplemental material for Low Tumor Infiltrating Mast Cell Density Reveals Prognostic Benefit in Cervical Carcinoma  Click here for additional data file

Paper: PMC9228650
